Paper: PMC11925765
Source: Rummagene, which extracts columns of genes from supplementary tables. Genes are given as human symbols even where the study used another organism, and not in the table's order.

Column: Table1.xlsx-Ferrsis-Symbol
Genes (679): GJA1, ACACA, GPAT4, PAQR3, AIFM2, HMGCR, HSPA5, AQP11, PER2, COQ10A, HNRNPD, PCBP2, SATB1, AADAC, FXR1, TRPM7, NTRK2, ARG2, HNRNPL, IRF3, KDM1A, PEX2, CARS1, MPC1, JUP, PTEN, MTHFR, MCU, ME1, ASAP2, MTCH1, PPP1R13L, PDGFRA, VDAC2, CUL9, SLC6A14, SCD, BEX1, MDM4, GDF15, LRRK2, SLC11A2, NRAS, LAMP2, PLTP, FOXO4, SELENOP, PEX6, KDM3B, MT1G, LCE2C, CISD3, KRT18, TTPA, CAPRIN2, ZEB1, HLF, BRCA1, ANGPTL4, FANCD2, MPO, HCAR1, OTUB1, MFN2, INTS2, COPZ1, MLLT1, IL1B, ALOX5, TRIM21, PCSK9, TF, STK11, ATG4D, ANO1, SIRT3, SMG1, ADORA2B, ADORA1, PADI4, IDH1, PRKCB, IREB2, MAP1LC3A, SAT1, PDSS2, PSTK, RB1, ELOVL5, ALOX12B, FLT3, NKAP, USP7, PEX10, SEC24B, ALOX15B, ULK1, TUG1, PTPN18, DPP4, TXN, NR2F2, SNCA, FH, HELLS, STAT6, DECR1, SPDYA, DAZAP1, CD82, ALOX12, SNX4, NR4A1, HPX, AXL, DNAJB6, ATG5, ARMC5, ABCC5, TMSB4X, RIPK3, MITD1, ACADSB, MAZ, TNF, PYCR1, TERT, USP11, IGF2BP3, SLC38A1, AURKA, SNAI2, PARP11, CD74, DPEP1, GABARAPL1, MGST1, IRF7, KLF15, NOTCH3, RBMS1, ADIPOR1, PCDH7, CHAC1, HPCAL1, NT5DC2, STC1, PLIN2, PTPN6, ATG16L1, MIB1, PROM2, SLC39A7, SPATA2, HMGB1, FTO, PARP8, HILPDA, CDO1, NR1D1, TYRO3, CGAS, P2RX7, PGD, JUN, IDO1, USP35, CTNNB1, YY1AP1, PARP12, ACSL3, TRPM2, BRD2, PCBP1, STING1, PEBP1, QSOX1, IL23A, EMP1, APELA, FNDC3B, KDM5C, PHGDH, H3C6, NFS1, USF2, KEAP1, ITGB3, ATF2, AR, SHARPIN, KDM5A, ACOT1, AEBP1, TBK1, H3C12, ATG7, TIMM9, SRC, USP22, COX7A1, HIF1A, H3C11, FGF21, MAP3K14, SLC40A1, PARP4, RXRG, TNFAIP3, DDIT4, SIRT1, CDCA3, MAPK9, H3C8, TIGAR, MAPK3, BAX, C8orf76, NR5A2, SREBF2, UFL1, RBM24, ATF4, PHF21A, GGT1, MLST8, ALKBH5, GRSF1, CHMP1A, ARF6, SQOR, GSK3B, NOD1, IDH2, AQP3, CREB1, TXNRD1, ISCU, SOCS2, BMAL1, RRM1, FTH1, ATF6, TRIM59, BNC1, FZD7, ALG3, LIG3, BACH1, PPARG, RPL8, NAT10, KDM6B, NEDD4L, ELK1, AQP4, OSBPL9, H3C13, LCN2, LTBP2, CCDC6, RB1CC1, ARPC1A, FOXO3, H3C15, MFN1, SELENOI, PRDX6, CLTRN, MXRA8, ATG3, KRAS, FBXW7, ADIPOQ, ZSCAN25, RRM2, FNDC5, PARP2, EGFR, IFNA2, EGR1, ATP5MC3, KMT2B, PARP15, PARP10, MAPK14, WIPI1, PIK3CA, TFR2, PARP1, AQP8, ISCA2, H3C2, IFNA6, MYC, H3C4, ULK2, LPIN1, ACO1, SPHK1, SLC25A28, LIFR, SRSF1, SCARA5, MEN1, AKR1C3, TGFB2, HDLBP, USP14, RICTOR, YAP1, DUOX1, CAVIN1, SLC7A11, SMPD1, BRDT, AKR1C1, BID, CREB5, POU2F2, MCF2L, APP, GMFB, ELAVL1, NOX3, C19orf12, UBIAD1, DHODH, FURIN, TRIM26, PTPMT1, RNF113A, VCP, AQP5, NDRG1, NLRP3, METTL16, TFRC, HMGCL, HSF1, JUND, SUV39H1, HMOX1, CX3CL1, VAMP2, GCH1, MIB2, PEX3, NOX4, NEDD4, FGFR4, SESN2, IFNA17, PDIA2, FTHL17, NOX5, EPHA2, PIM1, GPX4, PRDX4, UHRF1, TMEM43, CD38, SOX2, NOS2, NFE2L2, TRPV1, PKM, CHMP6, CPEB1, SIRT6, NUAK2, KLHDC3, BMP4, PRKAA1, WWTR1, IFNA7, TIPE2, NOX1, ATG13, ECH1, EMC2, TRIM46, YTHDC2, CYGB, CDKN2A, NUP62, DUOX2, FABP4, ASAH2, CAV1, CDC25A, TAFAZZIN, CASP3, KMT2D, ATM, MYB, PDK4, MDM2, DCAF7, CYB5R1, SENP1, YY2, REST, ABCC1, MYCN, SLC16A1, RND1, ICA1, SOX15, CYBB, CARM1, AKT1S1, PANX2, GRIA3, FBLN1, CD44, PSEN2, H3C3, NUPR1, H3C14, TSC1, MTDH, PARP9, KLF2, APOE, RAPGEF3, APOC1, BCAT2, HDDC3, FUNDC1, IFNA4, PRR5, FUNDC2, MMD, FXN, TSLIG3A, NR1H4, PRKCA, ANO6, SUFU, TGFB1, EHMT2, WIPI2, TFAP2C, COMMD10, PCDHB14, ACSF2, MARCHF5, IFNA13, OMA1, SIRT2, ADAMTS13, PER1, SLC47A1, FSCN1, NQO1, GPX7, TOR2A, TIMP1, LGMN, H3C1, GLS2, CA9, IFNA16, CFL1, S100A8, CS, ETV4, ALOX15, G3BP1, LYRM1, DLD, LRP8, ACVR1B, TRIM7, STAT3, HSPB1, TCF4, SNX5, RARRES2, CERK, BECN1, BRD7, NF2, SLC25A37, PARP6, SLC25A11, KIF20A, MARCHF6, IFNA5, SSBP1, PARK7, NSUN5, SMAD7, PPARA, MTTP, MITF, PHKG2, ACSL1, CLOCK, PSEN1, FBXO31, P4HB, ENO1, IFNA1, PIEZO1, SLC39A14, LTF, CEMIP, KAT5, PIR, KDM4A, NCOA3, TULP1, GLS, PPARD, CDH1, FDFT1, HSPA8, FADS2, TLR4, FAR1, SRSF9, CTSB, AGPS, FAF1, H3C7, SDHB, ESR1, GOT1, DELE1, IFNA21, PEDS1, FTMT, CRYAB, PARP3, CAMKK2, PARP16, ENPP2, SDHC, GLRX5, BRPF1, ALDH3A2, CREB3, SP1, MEF2C, SLC1A5, MICU1, HERPUD1, LPCAT3, GALNT14, IFNA8, CHMP5, EPAS1, TMEM164, VDR, CDKN1A, SQSTM1, ACSL4, SIRT7, BRD4, H3C10, AOC1, HRAS, MS4A15, KAT6B, CBS, HSP90AA1, LAMTOR5, AKR1C2, ENO3, NR1D2, AHCY, CNR1, ATF3, SMG9, ZFP36, NCOA4, EIF2AK2, MAPK8, NFE2L1, MIOX, POM121L12, BRD3, PTGS2, TNFAIP1, METTL3, LIN28A, CISD2, ADAM23, MUC1, HRH1, ABHD12, BCAT1, BAP1, CHP1, GCLC, MTOR, PANX1, PRKCG, AGPAT3, PRDX2, MAP3K11, TBX1, CDC27, IFNA14, GRN, GABARAPL2, CIRBP, CST1, COQ10B, GSTM1, EZH2, TFAM, PNO1, SCP2, SDHD, DDR2, SLC3A2, CCT3, TRIB2, PML, METTL14, ERN1, CP, IL6, PEX12, SND1, EIF4E, FADS1, EGLN2, CPLX2, SQLE, LONP1, DKK1, TFAP2A, MAPK1, ETHE1, STEAP3, SIAH2, BSG, PARP14, SOCS1, IFNG, TGFBR1, PEX14, GSTZ1, AMN, ALOXE3, TMSB4Y, IL9, NTN1, COX4I2, RELA, SDHA, FTL, MTF1, NPC1, PGRMC1, RPTOR, TP63, HSBP1, PLA2G6, TP53, PRKAA2, IFNA10, SREBF1, LOX, MAPKAP1, AEBP2, POR, CYP4F8, CISD1, PROK2, TMBIM4, G6PD, HUWE1, PRDX1

Column: Table2.xlsx-m6A-GeneName
Genes (17): YTHDC1, HNRNPC, ELAVL1, RBM15, RBMX, YTHDF2, YTHDF1, RBM15B, CBLL1, IGFBP2, METTL14, FTO, YTHDF3, YTHDC2, HNRNPA2B1, METTL3, LRPPRC
